Paper: PMC8861501
Gene lists read by software from the paper's tables and supplementary files (Rummagene). Names were converted to human gene symbols, whatever the organism studied; row order is not kept.

Column: Data_Sheet_3.xls-Sheet1-Unnamed_2
Caption: mRNA lncRNA-mRNA pairs from total lncRNAs and DElncRNAs were obtained among the four groups (**Supplementary Materials 3**)  Click here for additional data file
Genes (938): A3GALT2 ABCB1 ABCB9 ABRAXAS1 ACAD11 ACCS ACOT12 ACOT6 ACR ACVR1 ADA2 ADAMTS19 ADAMTS3 ADAMTS9 ADAT1 ADCY8 ADCYAP1 ADGRG2 ADSS2 AFF1 AFTPH AGAP1 AGBL3 AGFG2 AHRR AIP AKAP4 AKAP8L AKIP1 AKNA AKT3 ALDH3A2 ALK ALOX12 ALPK2 ALYREF ANK2 ANKRD13B ANKRD34C ANKUB1 ANOS1 AP3B2 AP5M1 ARAP3 ARB2A ARHGAP31 ARHGAP32 ARHGEF33 ARL13B ARMC12 ARMC2 ARSB ASGR2 ASMTL ATF7IP2 ATP10A ATP1A1 ATP23 ATP5F1C ATP5MG ATP5PD ATP8B1 ATXN1 AUTS2 AVP B3GNT7 B3GNT8 B3GNT9 BAD BAG4 BAK1 BBS5 BCAT2 BCDIN3D BEST4 BFAR BHLHE40 BICC1 BID BLTP2 BLVRA BMPER BNC2 BNIP1 BOK BOP1 BORA BPNT1 BSCL2 BTBD6 C1QTNF7 C2CD4D CA12 CA4 CABLES1 CACNA1E CAGE1 CAMK2A CAMSAP2 CAP1 CARMIL3 CARNMT1 CAST CBLC CC2D1B CCBE1 CCDC107 CCDC13 CCDC141 CCDC146 CCDC83 CCDC88B CCN6 CCNJ CCNL1 CCNL2 CCNYL1 CCT5 CCZ1 CD101 CD40 CD6 CD63 CDC37 CDH2 CDK11B CDK19 CDKL1 CDKN2B CELA2A CELF5 CENPH CENPW CEP104 CEP128 CEP295 CETN3 CH25H CHCHD4 CHD3 CHD4 CHD8 CHKB CHL1 CHRM2 CIBAR2 CIDEC CIITA CIMAP2 CIT CLEC3A CLIC3 CLRN3 CLTA CLYBL CNTN5 COL11A1 COL2A1 COLEC12 COMMD4 COPS4 CORO1A CORO2B CPEB4 CPM CPNE3 CPVL CR1 CRACD CRYGS CSDC2 CSMD1 CSN3 CTIF CTNNA1 CUL7 CUX1 DAAM2 DAP3 DARS2 DCLRE1A DCTN1 DDB1 DDX19A DDX19B DDX50 DENND1B DENND2A DESI1 DEUP1 DHODH DHRS13 DHRS7 DHRS7B DHX29 DIP2A DIPK1B DIRAS2 DLGAP4 DMAC2 DMPK DMRT3 DMRTB1 DNAAF1 DNAAF2 DNAH2 DNAH9 DNAI1 DNAJC3 DOC2B DOCK7 DOK6 DPH6 DPP4 DPY19L3 DRAXIN DRC3 DSE DTWD1 DUSP12 DUSP23 DUSP28 E2F2 EBF1 EBF2 EBF3 ECI2 EED EEF1AKMT1 EIF1AD EIF5B ELF4 EMC2 EMX2 ENDOU ENOX2 ENPP4 EPAS1 EPS8L1 ESYT1 ESYT2 ETV7 EXOSC4 EYA2 F5 FADS2 FADS3 FAIM2 FAM162B FAM180A FAM204A FAM25A FAM78A FAM78B FAR1 FARSB FAT4 FBXO33 FBXW4 FCAMR FGD4 FGD6 FGFRL1 FIS1 FITM1 FKBP5 FLNC FMN2 FMNL1 FOXK2 FOXN3 FOXP4 FRMD3 FSD2 FSIP2 FSTL1 FSTL4 FUBP3 FXR1 FYN GAA GABRA1 GABRP GANC GAPDHS GAS2L2 GASK1B GATA1 GATA2 GBF1 GCH1 GET4 GIMAP8 GLCCI1 GNA14 GNAS GNAT1 GNPDA1 GPC1 GPD1 GPHN GPM6B GPR33 GPR68 GPRIN1 GPT GRAMD4 GRAP2 GRHL2 GRIP2 GRK7 GRM3 GRM5 GSC GSPT1 GSS GTF2I GYS1 HDAC6 HEATR5A HECTD4 HECW2 HELQ HERPUD2 HEXIM2 HIF1A HLCS HMCN2 HMGA2 HNF1B HNRNPD HOXA10 HOXA3 HOXA7 HOXA9 HOXB3 HOXB6 HOXC6 HOXC8 HOXC9 HP HPSE HRH1 HSD17B12 HSD17B14 HSP90B1 HTR2C IDH3B IFI30 IFRD1 IKBKE IKZF4 IL12A IL21 IL27 IL7R ILF3 INF2 ING2 INO80D INSC IQCH IQGAP3 IRF8 ISCU ISX ITGAM ITPK1 ITPR1 ITPRIP JADE2 JADE3 JMY KBTBD3 KCNAB1 KCNAB3 KCNIP1 KCNK9 KCNQ1 KCNS2 KCTD8 KDM5A KGD4 KIF23 KIF9 KIFC3 KLF3 KLHL14 KLHL21 KLHL6 KMT2E KPNA1 KRIT1 KRT10 KRT24 KRT25 KRT26 KRT28 KSR1 L3MBTL1 LAG3 LAMA1 LAMB1 LAMB3 LAMP5 LBX1 LCA5 LEF1 LGALS1 LHB LHFPL6 LHX8 LINGO1 LINGO2 LIPA LMF1 LMO4 LNX2 LRCOL1 LRFN1 LRRC24 LRRC51 LRRIQ1 LSM14B LSR LTBP1 LURAP1 LY6G5C LYL1 MACROH2A1 MAGI2 MALRD1 MAMSTR MAP1B MAP3K20 MAP4K4 MAP7 MAPKAPK3 MAST3 MBLAC2 MBNL1 MCUB MDGA1 MDH2 MECOM MED22 MEGF11 MELTF MEST MFRP MFSD6 MGAT1 MGAT4B MGAT5B MID1IP1 MINK1 MKKS MKLN1 MMADHC MMP16 MMP28 MOGAT2 MORC2 MPL MPP7 MRPL17 MRPS15 MRPS30 MS4A2 MTCH1 MTHFD1L MTMR3 MUSK MYL6B MYLK MYO19 MYO1D MYO1G MYOM2 MYOT MYRFL MYZAP NAA15 NAA30 NAALAD2 NAMPT NAPG NAPSA NARS1 NCAPD2 NCBP2 NCCRP1 NCOA5 NCOR2 NDUFB10 NEFH NEIL1 NFAT5 NFE2L2 NFIA NFKB1 NFKBIA NFYC NGRN NHS NIPSNAP2 NLRC3 NLRP6 NMRK1 NMU NONO NOTCH2 NOTCH4 NPFFR2 NPHP3 NPM1 NR2C1 NR3C2 NRG2 NRROS NSMCE4A NT5E NUP205 ODAD2 OGFOD3 OIP5 ORC1 OSBPL10 OSM OSMR OVOL1 P2RY6 P4HB PACSIN2 PALLD PAN3 PANK2 PARP8 PATE3 PATZ1 PCDH11X PCDH12 PCYT1B PDE2A PDE4D PDE5A PDE7B PDE9A PDIA6 PDP2 PDPR PDZRN4 PEDS1 PER2 PEX11A PEX5L PFN4 PGAM2 PHACTR1 PHC2 PHF12 PHF2 PHKA2 PHTF1 PIF1 PIGL PIGZ PIK3R2 PIP4P2 PKIB PKLR PLAA PLAG1 PLAUR PLB1 PLEK2 PLEKHG4 PLPPR5 PLXNB1 PMM2 POC1B POLR1F POLR2M PPEF2 PPIC PPM1N PPP1R16A PPP2R3B PPP3CB PPP4R1 PPP4R3A PPWD1 PRC1 PRICKLE1 PRKAR2B PRKCE PRKRIP1 PRL PRRG1 PRRT3 PSEN2 PSMA3 PSTK PTGER3 PTGR1 PTHLH PTMS PTN PTPN12 PTPN2 PTPN6 PTPRT PWP2 PXYLP1 R3HDML RAB11FIP5 RAB18 RAB33B RAB5B RAB7A RAD1 RALGAPA2 RAP1GAP2 RAPGEFL1 RARRES1 RASA3 RASIP1 RASSF5 RBBP8 RBL1 RBM24 RBM4B RBMS1 RBMS2 RC3H1 RCBTB2 RCE1 RCOR3 RDH13 RETSAT REV3L RFNG RGMB RGS16 RGS21 RGS6 RIMBP2 RIMS2 RIMS3 RIN3 RIOX2 RIPOR2 RIPOR3 RNF113A RNF125 RNF146 RNF157 RNF223 RNF4 RNF44 RNFT1 RORC ROS1 RPAP3 RPF1 RPL24 RPL39 RPN1 RPS27 RPTN RSBN1 RSBN1L RTL1 RYK RYR2 S1PR1 SACK1A SAMD1 SAYSD1 SBK1 SC5D SCARA3 SCGN SCN10A SCN1A SCN9A SCNN1D SCUBE3 SEC24A SEMA6B SEPTIN8 SEPTIN9 SERAC1 SERPINE1 SERPINH1 SETD2 SGCD SHANK1 SHOC2 SHPK SHROOM1 SHROOM3 SIDT1 SIK3 SIPA1L1 SIT1 SIX1 SIX5 SKA3 SLC12A1 SLC12A5 SLC13A2 SLC13A4 SLC16A1 SLC1A6 SLC20A2 SLC22A1 SLC22A15 SLC22A4 SLC25A19 SLC25A42 SLC27A6 SLC29A1 SLC2A11 SLC35F4 SLC38A1 SLC38A4 SLC38A9 SLC49A4 SLC4A1 SLC4A9 SLC5A7 SLC6A2 SLC6A4 SLC6A7 SLC9A5 SLC9D1 SLCO2B1 SLIT3 SLU7 SLX4 SMAD1 SMARCA4 SMG9 SMIM15 SNAPC1 SNCA SNRNP70 SNRPB2 SORBS1 SORT1 SOX5 SPACA7 SPAG1 SPATA21 SPATA6L SPINT2 SPNS3 SPON1 SPTAN1 SRSF1 SRSF3 SSBP3 SSR2 ST6GAL1 ST6GALNAC2 ST8SIA3 STAC STARD4 STAT5A STEAP2 STK10 STK17B STK32A STK39 STK40 STON2 STOX1 STRN4 STT3A STX4 STXBP6 SUN1 SUPT20H SUPT3H SYCE1L SYCP2 SYDE2 SYN2 SYNE2 SYNPR SYT1 SYTL3 TACC1 TAF1 TARM1 TAS1R1 TBC1D16 TBX5 TCF7L2 TCHHL1 TDRD3 TEAD1 TECPR1 TENM3 TFPI TGFBR3L THBS3 THBS4 THOC1 THSD7A THUMPD3 TIAL1 TIMM9 TIPRL TLCD3A TLCD3B TLL1 TLX1 TM9SF1 TMC8 TMED4 TMEM184A TMEM200C TMEM260 TMEM267 TMEM71 TMPRSS9 TNFRSF17 TNIP3 TNK2 TNNC2 TNRC18 TNS1 TOB2 TOM1L2 TOMM20L TOP1 TOR1AIP1 TP53I3 TPBG TRADD TRAF3IP2 TRAIP TREML2 TRIM11 TRIM15 TRIM17 TRIM52 TRIM9 TRMT9B TRNAU1AP TRPC4 TRPC6 TRPC7 TRPM2 TRPV1 TSGA10 TSKS TSPAN14 TSPAN4 TSTD1 TTC14 TTC28 TTLL11 TTLL4 TUBB2B TULP2 TUT7 TXN UBE2H UBE2I UBE4A UBQLN1 UEVLD UFSP2 UGT1A6 UMODL1 UNC80 UNC93B1 USF2 USH2A USP34 USP54 UST VAC14 VANGL1 VASH1 VOPP1 VPS18 WAC WDFY3 WDPCP WDR83OS WDR93 WDTC1 WEE2 WIPF1 WLS WNT5B WNT8A WNT9B WSB1 WT1 WWOX XIAP XKR4 YAP1 YJU2B ZBTB11 ZBTB2 ZBTB26 ZBTB33 ZBTB37 ZBTB4 ZBTB7A ZC3H10 ZC3H7B ZDBF2 ZFHX3 ZFP1 ZFP62 ZGRF1 ZMYND15 ZNF12 ZNF135 ZNF280D ZNF282 ZNF382 ZNF444 ZNF529 ZNF668 ZNF689 ZNF711 ZNF789 ZP2 ZSWIM7 ZYX

Column: Data_Sheet_3.xls-Sheet2-Unnamed_2
Caption: mRNA lncRNA-mRNA pairs from total lncRNAs and DElncRNAs were obtained among the four groups (**Supplementary Materials 3**)  Click here for additional data file
Genes (45): ABCB1 ADAMTS3 AGFG2 ATP8B1 CAMK2A CIT CPEB4 CPM DARS2 DHRS13 EMX2 EPAS1 FAM180A GASK1B GTF2I HELQ HEXIM2 HIF1A KCNAB1 KMT2E MAGI2 MEST OIP5 OSBPL10 PHACTR1 PPP1R16A PSMA3 RARRES1 RCOR3 SETD2 SNAPC1 STEAP2 SYDE2 TBX5 THUMPD3 TMEM184A TRPC4 TSGA10 UFSP2 UGT1A6 WAC ZBTB2 ZBTB26 ZBTB37 ZNF529
